Gene lists read by software from the paper's tables and supplementary files (Rummagene). Names were converted to human gene symbols, whatever the organism studied; row order is not kept.

Genes (9): MT-CO2 YTHDC2 METTL14 YTHDF2 MT-ND1 YTHDC1 YTHDF3 YTHDF1 GAPDH
Column: 41419_2023_5670_MOESM1_ESM.docx-1-Unnamed_0
Caption: manufacturer’s instructions. The sequences for the constructs listed above are shown in Supplementary Table **S1**  Supplementary Information

Paper: PMC9944299
